Paper: PMC11681642 (part 2 of 3)
Source: Rummagene, which extracts columns of genes from supplementary tables. Genes are given as human symbols even where the study used another organism, and not in the table's order.

Column: 12943_2024_2199_MOESM3_ESM.xlsx-Succinylation-Gene_Name
Genes (578): SLC25A15, MMAB, PSMB3, CANX, COX17, TMT1A, NDUFA8, PLPBP, CCDC90B, MRPS22, BDH1, HSPA5, PGAM5, THNSL1, MCU, ANXA6, ASL, VWA8, CES1, ATP5PB, AIFM1, DTD1, UNG, SQOR, HSP90AA1, CFL1, MAOA, ATP5PO, NDUFV2, MRPS25, FDXR, SLC25A10, SLC25A18, FAM185A, ACSM2A, NDUFA12, NUDT9, GLUD1, RPL4, MSRA, COQ3, NDUFS1, MGST1, POLRMT, MRPL39, COL1A2, PEBP1, TRAP1, GPX1, PDE12, ACAD11, COX7C, YARS2, ECHDC1, UGP2, GLYATL1, SLC25A5, UGT1A9, ALDH5A1, ACAD8, CRAT, PGK1, ATP5F1E, H2BC10, COX7A2L, MDH2, NIPSNAP1, GSTA2, TFB2M, DNPEP, CAT, CARS2, DMAC2L, L2HGDH, OXSM, ADH1A, ATP5MG, FDPS, ACO1, ALDH1A1, PIPOX, SLC25A3, ABCB8, ATP7A, MACROD1, APEX1, DLST, FAHD1, MRPL46, ACAD10, DCXR, TPI1, IARS2, SUCLG1, ACADVL, PHB1, MRPL11, GPI, CCDC51, HMGCS2, HSD17B13, TRMU, HADHB, AMACR, ADH4, CHDH, PPIB, TCP1, ETFDH, KARS1, IDH3B, SDHB, LRPPRC, GLUD2, SLC25A12, CHCHD3, H2AJ, MT-ATP6, MAOB, TUFM, PMPCA, CYB5R3, PRDX6, AKR1A1, DBI, PDPR, GOT2, STOML2, ECI1, RPL18A, PSMA3, MCUB, OCIAD1, DHRS2, RPL11, MTPAP, SLC25A4, TMLHE, COQ8A, CNP, NDUFB6, NLN, SLC25A13, HADHA, RMND1, ABHD10, GALM, PRDX1, NDUFB9, LYPLAL1, ALDH1L1, ADH5, MRPL28, LARS2, LACTB2, TUBAL3, LYPLA1, MRPS18A, NDUFA10, FDX1, NUDT8, AMT, ECI2, LETM1, PDHB, COL1A1, MCEE, PPIF, HBB, ACO2, SDR39U1, GSTZ1, COX5B, PGAM1, HSP90B1, SCP2, AGXT2, CAP1, P4HB, APCS, HSD17B8, HSD17B10, MT-ATP8, FAHD2A, DIABLO, SND1, SFXN1, H3-3A, ACADSB, LASP1, OCIAD2, SLC25A11, DDOST, ESD, FBF1, TATDN1, CPT2, NUBPL, PNPT1, MT-ND5, HINT1, COX6C, HDHD3, ABCB10, LIAS, PDHA1, PCK1, IDI1, PCK2, DLAT, SDHA, TMEM126A, CNTNAP5, HSPA1B, ACP6, VDAC3, GATM, SHMT1, MECR, NDUFB3, CBR4, ETFA, SPR, BCKDHA, PFN1, RPS3A, KGD4, MTTP, PTPMT1, MPC1, CYCS, NIT2, SUGCT, CALR, NIT1, ALDH2, ACAD9, PDIA3, CYP27A1, HSPD1, DARS2, UBA52, CISD3, OGDH, OXA1L, HSPE1, MAIP1, FASTKD3, GFM1, DDT, DGLUCY, NDUFS4, ADH1B, SLC25A6, HSP90AB1, LETMD1, LHPP, NME1, ALDH9A1, MMUT, SLC25A20, PDIA4, MRPL15, SOD2, GOT1, ZFYVE16, NDUFA9, MTHFD2L, FABP1, CTSB, ACOT9, D2HGDH, TFAM, ACADM, LDHD, ME2, PDIA5, MRPL45, MRPS27, CLYBL, VDAC1, GCAT, BCAT2, NIF3L1, SUCLA2, THEM4, NNT, AADAT, ATP5F1B, ENO3, MARS2, NIPSNAP3A, LAP3, CALM3, HDHD2, NARS2, CA5B, MCAT, ATP5MJ, QDPR, LCP1, GCDH, GLDC, GSTK1, ENO1, H4C1, OPA1, ACADS, SLC25A24, MRPL47, GSTO1, RPL3, MRPS28, HSPA8, TKFC, NAXE, GLS, UQCRB, GRPEL1, COX4I1, CA1, YWHAB, SULT2A1, ACSF3, HSPA9, DHTKD1, CYB5A, MRPS18C, HAO1, GRHPR, NPEPPS, IDH1, TARS2, FECH, TXN, DBT, GARS1, THG1L, ATPAF2, EPHX2, ABAT, GATD3, MTARC2, HMGCL, CA5A, NFS1, XPNPEP3, AKR1C2, ACAT1, ARG1, OTC, DTYMK, ACOX1, DAP3, BCKDK, AFG3L2, IDH3A, ALDH1B1, TXNRD2, MDH1, CS, LDHA, PHB2, MRPS9, DGUOK, PCCB, ALDOB, TF, GPT2, MPST, IMMT, HIBADH, MT2A, HACL1, NT5DC3, ATP5IF1, ATAD3A, RPS3, GSR, ALDH18A1, PYGL, ATP5F1A, SUPV3L1, HP, BPHL, SSBP1, ACADL, EEF1G, RPN2, RDH11, KYAT3, DECR1, RAP1A, SORD, OXCT1, PCBD2, ADHFE1, MGST3, ECHS1, HOGA1, ADPRS, DHODH, HARS2, COX5A, PGM1, HSD17B4, REXO2, DHRS4, BAAT, SFXN2, ECH1, SCO1, MCUR1, NDUFAF6, ACSM3, PITRM1, AMBP, GPD1, ALDH6A1, DUT, GGT1, XPNPEP1, PEX2, DMGDH, PRODH2, SPRYD4, ATP5PF, FASN, TMEM256, NDUFV1, SARDH, ETHE1, EHHADH, SPATA20, ATP5F1D, MLYCD, MTHFD1, ACAA1, MCCC2, TGFBI, HBA1, SOD1, NIPSNAP2, NADK2, AK2, MOCS1, NDUFA2, ACSM1, ISOC2, NDUFA7, ACSS3, IVD, ATP5PD, SARS2, MCCC1, RIDA, MTHFS, HSDL2, SLC25A1, MT1E, ELAC2, IDH2, SLIRP, CPOX, HAGH, UGT2B4, BCKDHB, PRDX5, ALDH7A1, HINT2, HADH, UQCRH, GFM2, DLD, ACAA2, ACSM5, CISD1, PC, NDUFB11, PNPO, CMBL, SHMT2, AGMAT, SIRT5, NME2, SUCLG2, CYC1, ADH1C, NDUFS6, UQCRQ, MRPS23, NDUFA5, GAPDH, RPS13, ETFB, ADH6, ACSL1, RARS2, PDK3, AKR7A3, PARK7, ERLIN1, SFXN4, GLYAT, NLRX1, FBP1, UQCRC2, AUH, BPNT1, COASY, YWHAQ, FH, ASS1, LYRM4, AASS, ATP5F1C, ACOT13, MRPL19, NAGS, RPL17, PPIA, ALDH4A1, CLPP, PCCA, ECHDC3, MRPL22, TST, CRYZ, NDUFC2, VDAC2, ACTBL2, WARS2, CPS1, GSTA1, IDE, COMTD1, ACOT1, BCO2, FMC1, AKR1C1, RPN1, NUDT6, HDHD5, AGXT, POR, RPL10A, MMAA, ACSF2, NDUFAB1, ACOX2, CBR1, HBD, CSTB, ASMTL, PPA2, PHYH, AK4, GLRX, ACTN4, POLG2, EARS2, LONP1, ABCB7, HIBCH, NNMT, EPHX1, ACYP2, LACTB, FTL, PRDX3, PDHX, DAO, TXNDC5, AK3, ACTG1, MRPS18B, ATOX1, UQCRC1

Column: 12943_2024_2199_MOESM3_ESM.xlsx-Malonylation-Gene_Name
Genes (470): ACLY, PDCD5, SEPHS2, ATP5F1B, LMNA, RETSAT, PPA2, HSPE1, ARPC1A, RNPEP, MDH2, H2BC10, HPD, CLIC1, LRRC59, TP53I3, NAT10, TEKT5, PIPOX, MGST2, HACD3, SORD, SLC25A6, CACYBP, CLYBL, PHB1, MGST1, EZR, SELENBP1, GSPT1, PARP1, RPL10A, ATP5F1E, CAP1, DCPH1, ALDOB, LHPP, HSD17B4, HGD, ATP5MG, PTPA, PCK2, WDR75, ATOX1, ECHDC1, HSP90AA1, CPOX, EPRS1, GALE, ALDH7A1, MCCC1, ANXA2, RPS4X, ADH1A, BCKDHA, MOB4, PTGR1, ANXA6, STIP1, TECR, AP1B1, HSPH1, EEF1G, HBD, PGD, FDPS, LCT, WDR1, CAPZB, ITPR2, ALDH1A1, DLD, PHGDH, ACADVL, ALDH1L1, RPL7A, PEBP1, VCL, GSTO1, RGN, RAN, DBI, ATAD3A, KARS1, DLST, ADH5, CA2, ACOT9, UGDH, ST13, GLUD1, BCAP31, RPL27, SEPTIN11, PSME2, EHHADH, ASL, ADH6, SND1, ACAA2, PRKDC, RNASEL, VDAC2, GATM, MAOB, LACTB, PGM2L1, SLC25A1, ACTN4, EEF2, PLS3, HK1, FMO3, TKT, DECR1, PSME1, WARS1, GSN, IVD, ASS1, IQGAP2, FH, SCP2, HSD17B11, IDH1, SRP72, SARS2, CCT5, HKDC1, NONO, CFL1, PPAT, FBP2, CYCS, GSTA1, PYGL, AHCY, TOMM70, CCT8, MTHFD1, EEFSEC, CSTB, PSMA4, GPD1, HINT1, PLPBP, IDH2, RPS3A, ACAD11, RPS27A, RAD9A, H2AC14, DDAH2, XDH, PTGES3, DBR1, UBE2L3, YWHAQ, PGAM5, TST, GPT, ACO1, TRIM25, NPM1, SNU13, BDH2, DCXR, SPTAN1, ADH4, PPIA, ETFA, UPB1, CCT3, GSTK1, SHMT2, ARPC2, CRAT, GMPR2, ANXA4, KMO, TLN1, ADK, H4C1, AUH, MAT1A, EPHX2, SUCLG1, PCK1, HSPB1, CAT, CHCHD3, DPYS, EIF3C, HADHA, TSNAX, LCP1, FLNB, AIFM1, CNP, ATP5PO, ARG1, PSMA3, HACL2, MECR, HSPA9, CYP4A11, GOT2, OLA1, SLC27A2, MDH1, BPHL, AGXT, PRDX2, PTPN11, ARL6IP1, DDB1, EIF3B, RPS25, ANKFY1, EIF3A, ECPAS, HADHB, HSPA8, NIPSNAP1, YARS1, CLTCL1, LGALS4, NNMT, AGL, MAVS, ABCD3, CAND1, PCBP1, UGP2, PCNA, NADK2, ACAT1, NAXE, CSNK1G2, ATP5PB, PSMB10, RPS19, HDDC3, BHMT, STAT1, ANXA11, TLCD4, GC, FABP1, AK1, ACOX1, FLNA, H3C1, SLC25A5, DYNLL2, NOP56, HSPA4, SERPINB9, MCEE, ERI3, PMM2, ALG5, GLYAT, NSUN2, GSS, PSMB2, SLC25A4, GAPDH, ACSS2, RDX, DSP, FTL, BKGD, GLDC, THNSL1, LAP3, ALDH6A1, ACSF2, AOX1, ECI2, VDAC1, GLYATL1, PNPO, QDPR, MTARC2, ACAA1, PRDX6, ABCB8, ADH1B, HDHD2, YWHAE, OTC, PGM1, TPP2, CYB5R3, ALDH9A1, TKFC, NIPSNAP3A, ESD, PRDX1, VAPA, PEX11A, OCIAD2, DDAH1, GALK1, MYH9, ECI1, PGLS, ECHDC3, CRYL1, NNT, AKR1C4, GYS2, FASN, ATP5F1A, MSN, DDT, CRYZ, PCCA, APRT, SOD2, FTCD, GSTA2, PTRHD1, PPIF, NAPA, SOD1, ENO1, CISD1, ACTB, TGM2, HMGB1, HBA1, EBP, PGRMC2, POR, ACTR3, ACAT2, ECHS1, KRT18, ALDH5A1, HBB, PCBD1, IFIT1, EPHX1, CISD3, STARD10, XPNPEP1, ALDH4A1, GCLC, ISOC1, PGK1, GOT1, PGAM1, HAGH, AKR1C3, ATP5PD, LMNB1, TXNRD2, PSAT1, TMT1A, QARS1, PSMD12, PPCS, DYNLL1, GCLM, DARS1, HARS1, PHB2, CPS1, RPS3, SERPINB1, AK2, CCT6A, ACSL5, HIBCH, LPGAT1, RPA1, PFN1, RAD23B, GSTZ1, RPS7, AKR1C2, YWHAB, HADH, ACSM1, BAAT, ARCN1, HSD17B6, TRMT1, RRBP1, VDAC3, IMMT, ALDOA, AP2A1, CYB5R1, RTCA, HNRNPA3, ECH1, CCT4, ANXA5, SNRNP70, CYB5A, TCP1, ACOT13, YWHAZ, RPN1, SFPQ, GPI, SHMT1, ANXA1, CMBL, SDHA, ENO3, PRKAA1, H2BC12, GLRX, CSNK2A2, HMGCL, TXNRD1, ASCC3, CISD2, HSDL2, ACSL1, HSD17B13, PSMD8, ARHGDIA, PSMD1, S100A10, ADH1C, DCPS, RO60, XRCC5, DYNC1H1, EI24, ANAPC7, EIF4E, PARK7, ACTBL2, CBR1, TALDO1, AKR1A1, PLGRKT, CCT7, FBP1, SPTBN1, ABCE1, NPEPL1, COX4I1, PPP1CB, GNPNAT1, TPI1, RDH16, CTH, UQCRH, SCLY, GATD3, PSMB3, HMGCS2, TXN, NHLRC1, PRKAG1, HSPD1, PSMA6, CMPK1, PSAP, LDHA, HSD11B1, EML4, RIDA

Column: 12943_2024_2199_MOESM3_ESM.xlsx-β-hydroxybutyrylation-Gene_Name
Genes (1627): HSPA1B, SLC25A3, MFN1, NXF1, VARS2, LGALS8, TOP2B, PSMB9, SCRIB, NDUFC2, PPP6R2, SLC3A2, NUMA1, GGH, FMR1, AK3, TRAP1, ALDH2, RBBP4, PPP1R7, RAE1, ME1, NUP205, RPS10, NUP85, WASHC4, TBC1D20, PTPRJ, RAN, ACSL1, MNDA, TRAPPC6B, USP47, PELO, ANO6, GSR, ACAA2, ACSL3, RUVBL1, NIT1, RPL22, SAE1, KPNA1, ALDH7A1, GLS2, NFYB, PSME2, YARS1, ECI1, PRDX4, USP25, ERP29, HNRNPAB, TMEM63B, NT5C2, PDIA3, PLD3, LCP1, TSPAN31, SELENBP1, ATP1A1, ACTBL2, PPIL1, PDIA6, RANBP1, RGPD3, DDAH1, DNAJC1, MAGED2, FIS1, HMBS, ECHS1, FSCN1, RBBP7, FASN, SUOX, FXYD1, XPO7, PFDN1, ACAT1, AARS1, ACOX1, EFTUD2, GNPDA1, PRKAA2, GORASP2, ACSS3, TRIP12, HOGA1, ADH5, P4HB, TMT1A, ACO1, TNS1, PDLIM7, PAFAH1B1, DCN, RAB13, SLC43A1, LPCAT2, DAO, FGA, PSMB6, GMPR2, HSP90B1, MAGT1, VPS35, FASTKD5, PES1, GRK2, UBR4, NONO, TXNDC5, RAB35, CNOT1, FMO5, HNMT, RFC2, SH3GL1, SLC25A17, SKIC2, SMC3, UAP1, STAT2, NAPRT, SAR1B, ALOX5AP, MYH9, U2AF2, APOD, RPS11, S100A6, ADH4, HSPE1, SUN1, NARS2, APOA1, HPD, SFPQ, CCT7, ARG1, PPP1CB, DHODH, KIF13B, SERPINH1, PC, VARS1, CYB5R1, SLC27A5, MAP2K2, TIPRL, ERO1B, LACTB, CTSA, DYSF, FKBP8, UGT2A3, C5, EPB41L2, BRK1, ADH6, PSMA6, GDA, SRPRB, CBS, NANP, PARP2, GC, RPS27A, WDR1, HCFC1, RPL27A, TXNL1, SMU1, DNAJA2, PARP1, TOP1, HARS1, H1-0, HMGCS2, ECHDC1, GFM1, CTTN, ABRACL, CORO1A, TBP, GNAI1, MTARC2, ANXA1, HADH, NDUFA2, KIF5B, SFXN5, TUFM, LLGL2, PIP4K2C, SPRYD4, HP, FGGY, LDHD, DDX46, MYDGF, GALNT2, DIAPH2, CAVIN1, AFG3L2, AMBP, HM13, ASS1, SEC22B, RHEB, MAIP1, SLC25A32, LRPPRC, RALY, SNX6, FBXO7, ALDH1A3, RMDN1, NIFK, CTSD, XRN2, U2AF1, RPS15A, VPS36, NUTF2, ATP5F1C, IARS2, HOMER1, TMUB1, UBA1, TMUB2, PPL, AKR1A1, LRP1, ABCD1, BMS1, CYC1, BGN, VPS11, HBS1L, QNG1, PGM1, ATP2A2, SDHC, MYO1B, ZFPL1, SULT2A1, FLOT1, CHD4, PITPNB, SFXN2, SLC25A10, LDHA, DARS2, VPS4B, LAMB2, EPB41, ALG1, CFHR2, TPT1, PEX2, TXNRD2, MYO18A, UQCRB, ARPC1B, ALG5, RAD23B, C1QC, RABGGTA, LIMS2, SF3A2, CTNNA1, PREPL, FAM185A, YWHAE, ATP6V1A, EIF3B, MAPKAPK3, FMC1, DNM1L, TPD52L2, MTCH2, NDUFB4, GET4, LHPP, FMO3, DHRS13, SLC4A1, ST6GAL1, RTCB, SLC27A2, CORO7, PAPSS2, ARPC1A, MFAP4, DNAJA1, ALDH3A2, KANK2, TPP2, CUL4A, DSP, FLNA, ADGRE5, HSD17B11, COXFA4, SEPTIN9, HMGB1, TOMM70, RPS20, MRC1, AFM, NUCB1, GCC2, PCCA, SF3B3, KRT18, SERPINB1, GCDH, TUBB, OTULIN, TXN, CRYL1, MDH1, TGFBRAP1, MICALL2, ESPN, LIMA1, PSMD7, DEK, RNF123, UGT1A6, RPS2, CTSS, HMGCL, PURB, LRRC8A, HSPH1, RHOA, VIM, RPL35A, MRPS35, ACTR3, SPPL2A, WDR36, PDCD6IP, COL14A1, EPRS1, ACAP2, PTGES2, CPNE3, RAC2, CANX, CROT, LUM, FKBP5, ATIC, HERC4, ABCB4, CPS1, SNAP29, PGK1, RPL18A, RPL9, MRPS27, RAB18, APOE, SLC25A6, ASL, FGL1, UMPS, AP3B1, RBMX, EIF4G2, ATP5MK, VDAC1, PSMA4, HSPA5, PGRMC2, NUDC, ARHGAP4, CYB5A, NANS, VAPB, EHHADH, CAD, SNRPG, CISD2, GNAS, MPC2, SIL1, ITIH2, LSS, SEC23A, C3, COA3, DPP4, SRPRA, EIF2S3, DBI, PEX3, FKBP15, ARPC4, TUBB4B, PHYH, CSRP1, SNX17, ZFR, ACAD11, DNAJC13, SUMF2, FDXR, CLIC2, PSMC6, MCCC2, PGAM5, ADK, CES1, GDI2, DNAJC5, PET100, GSS, IARS1, APOC2, PPIB, RPS4X, NPC2, GSTO1, DYNC1LI2, POR, CHDH, MAP4, LRMDA, AUH, ASPH, MCUR1, MBNL1, STAT6, MRPL39, PARVA, RAP1B, HSPA8, COPA, WWP1, RPS5, CCT2, PHB2, IDH2, ILF3, TRIM22, ARHGDIA, LGALS1, DUSP3, PGPEP1, CDK9, ARF6, EIF3I, XPOT, APOC1, CTH, MDH2, PLS3, ZDHHC14, LGALS4, ITIH4, TRIM25, TWF2, HGD, NADK2, ABCB1, PDIA5, ATP5MF, CCT6A, NHLRC2, GNA11, PGD, CISD3, SLC25A5, CAPZA1, NUP160, SPTAN1, SLIRP, PCMT1, UGT1A9, CLIP1, SRP72, GLDC, AADAC, PTGES3, TRMT10C, HSPA4, ERC1, TST, MSI2, CYP2U1, HNRNPR, CUL5, CFH, ADRM1, GATD3, SH3GLB1, SEC23B, HSD17B13, ROCK2, CAVIN3, PTAFR, CLTC, DLG1, PLCB2, VCL, DPM1, AGPS, RECQL, DENR, PDIA4, PLOD3, MECP2, ALDH1B1, AGL, EIF3C, PGM2L1, IDH1, CCDC51, USP14, ACTN1, TF, VBP1, DDB1, CGNL1, POLR2B, MAP4K4, MAT1A, RPL10A, MEMO1, HECTD1, UNC45A, UBL4A, OSTC, ECI2, FN3KRP, DECR1, DHFR, FDFT1, WDR91, AAR2, PTPRE, RDH16, ACP2, IDE, CYP4V2, CYBB, ACADS, GGPS1, RPS9, PRKCA, PRDX2, NNMT, XRCC6, MACF1, NACA, PPFIA1, NDUFA5, MAPRE2, GET3, CAMK2D, VAV1, LYPLAL1, PFKL, CYP2E1, LYPLA2, DHCR7, CLRN3, AGXT, ANXA2, CMPK1, UBE2I, FHL1, COPS2, HBB, ACSL5, TUBB2A, GRHPR, MTDH, GNG5, HIGD1A, SCPEP1, ATP2B4, GIMAP8, TALDO1, PSME1, KARS1, HSPA9, AHCYL1, HNRNPK, RPS7, TSN, TFIP11, RPL15, ACOT13, GLYAT, EMC1, ALDH18A1, ACO2, MARCHF6, APEX1, TARDBP, MOGS, BPHL, PPIA, TRMT112, TNXB, YTHDC1, ACBD3, TMEM245, ANXA3, SIRT3, DECR2, CRYZ, MTPAP, PSAT1, MRPS23, LMNB2, PARK7, NOMO3, AMT, OXR1, DNAJC8, FARSB, CSTF2, DDRGK1, HPCAL1, TRAPPC1, PTGIS, VCP, HSD17B4, SCO1, CNNM3, NT5C, ABHD13, MCAT, RPL23A, AGPAT2, CDK5RAP3, DNAJC18, RPL3, CUL4B, DST, HDGF, DUSP12, SLC25A1, HADHB, NCOR1, U2SURP, KHDRBS1, MAPRE1, EHD3, RACK1, HNRNPU, STK26, NSDHL, VPS33B, IPO5, OPA1, ADH1C, ACSF2, RPL13, MGAT1, THOC1, SPG7, CAST, EPHX1, SLC25A4, GBP1, RPL27, CTSH, H6PD, ATP5F1B, CNOT6L, RABAC1, PTK2, ARMC6, RTN3, EML2, CPT2, TXN2, SUPV3L1, MYLK, TMEM135, STOM, RAB7A, NDUFS1, PRDX1, ASGR2, ANP32B, EEFSEC, SRRM1, IREB2, PPP2R5C, NNT, PCK1, PANK4, SNRNP70, ATAD3B, FLNB, IMMT, GYS2, PSIP1, CDC42, DLD, S100A11, NPLOC4, UGT2B15, MTSS2, DHTKD1, GBP2, MSN, CAPN2, ALDH6A1, VAV2, QARS1, PRKAR1A, PXMP4, GSTP1, BRD3, COPE, WDR26, RAC1, TACC1, RAB1A, PABPN1L, SNRNP200, LSM6, CS, CDH1, MRPS21, PEBP1, SLC12A2, HP1BP3, QDPR, CCT5, RPL32, PSMA3, GSTA1, VIL1, BPGM, CEPT1, PPFIBP1, ST13, TMT1B, ITGB1, ETF1, ATP6V1C1, SRSF2, ERP44, RPL4, MIA2, SYNCRIP, GBE1, CYP8B1, MVP, ACACB, PLCG1, ZFYVE16, ACTG1, SEL1L, CA2, ACTR2, UBR3, ERLIN1, HSD17B12, HSPD1, NME2, CYRIB, COQ6, TLN1, ENOPH1, GPX3, PPP6C, TNS2, MCEE, CMBL, RPSA, SEPTIN8, LAMA5, MAN2A1, GSTT1, HSP90AA1, HDAC6, WASHC5, PYGB, COL6A3, UQCRH, EIF3D, GPD2, AASS, BLVRB, C8B, NDUFA9, ATP5PO, EEA1, MAOB, TNPO2, HEBP2, PPA2, SPTBN2, ACSM2A, GYS1, RAB12, ENPEP, SORBS3, MOB4, AP2B1, SLC25A35, COG8, SON, ITGA9, FNDC3A, COX4I1, PMPCB, CDS2, UBE2N, SERPINA3, NDUFA7, NCF2, LMO7, DBR1, HNRNPA2B1, MYOF, VPS16, PEX12, GPI, SEC31A, NECAP1, RALGPS2, PHF6, SKIC3, PHGDH, SPTB, HNRNPLL, COX5B, PLIN3, UBA6, PKM, ACADSB, ABCA6, SPCS3, MFN2, SUCLG2, RBSN, NAMPT, HSDL1, MRPL17, NUP58, AGPAT3, ISG20, SERPINA1, EML4, GLG1, SMYD5, PTGR1, SNX30, OPTN, GART, HSP90AB1, RPS29, FN1, INTS3, PDHA1, ILK, SFXN1, NUCB2, PGP, CHMP1B, CLMN, RPTOR, TMTC3, DMGDH, MLEC, RNPEP, MEST, HAL, CDK11A, ABCC6, EFHD2, DPY19L3, SERPINB9, C8A, LSP1, RER1, MMP14, TM9SF2, CYP3A7, ANXA4, SIN3A, IRAK4, LYAR, TSPAN6, PREP, MAPK1, CD74, GPS1, CCDC25, RPL14, TTYH3, AKR1C1, ALDH4A1, PSMD12, LETM1, PTBP1, PPP1CC, GSTA2, ZDHHC5, UGT2B4, STX11, MAGOH, MYO1D, HNRNPD, DTX3L, ATP5MG, WASHC3, ECH1, CLINT1, OXA1L, H2BC5, CAT, HIBCH, FTH1, DCUN1D1, SNRPN, CCAR1, MOV10, MRPS31, LIMS1, DDX19A, PCK2, SPCS2, ARFIP2, CLC, PDLIM1, CLIC4, WASF2, EFL1, RPS6KA1, HSPG2, COMMD4, AGK, NUP98, HEBP1, CPOX, RPL10, HNRNPDL, RPS25, BAG2, EEF2K, DLST, SOD2, LARP7, DNPEP, OPLAH, RBM4, FDPS, RPS13, GGT5, IKBIP, EIF4H, NFS1, AHCY, ENO2, TIMM44, SLC30A7, PFDN5, DPP3, AASDHPPT, PCCB, ASH2L, SRSF1, LDHB, SPTA1, VASN, ERO1A, MMUT, RPL11, NDUFAB1, NAE1, GFUS, PDCD11, PGM3, RPS16, ATP6V1H, SHMT2, PDS5A, CPT1A, SLC16A7, AKAP9, NME1, SLC25A16, EEF1D, NDE1, SERPINC1, CLASP2, ATG5, PALS2, YIPF6, AIF1, EEF2, COASY, ARHGAP1, TRAM1, MATR3, PGM2, PID1, HSPA13, RPL35, FBP1, SCCPDH, USE1, DIAPH1, JUP, SIK3, TKT, PKLR, LMNB1, MTX1, PSMC5, LRPAP1, VAPA, PYGL, CHPT1, GLB1, DCXR, EIF3A, NDUFA12, FH, AP3M1, MANF, THG1L, ARFGEF2, PIP4K2A, QRICH1, MAP3K2, BZW1, ESD, WDR82, LIPA, SRRT, ABCC2, LGALS3BP, PRKCSH, SEC24C, H3C13, NBAS, CCDC90B, NIT2, EGFR, COX7A2L, ATP5PF, PML, OAT, SRSF6, RCN1, CYP2C8, CPNE2, TJP2, DDX54, GPT, SRD5A1, NUCLEOLIN, LGALS3, GUCY1B1, GLUD1, PUM3, P4HA1, TXNDC17, TMEM18, COA6, NSFL1C, MLYCD, GAPVD1, CCNY, GOLIM4, EEF1E1, COPS5, SNRPA1, MTLN, CNN2, ARFIP1, RPN2, DPP9, PSMD13, ENO1, RAC3, UQCRFS1, HTATSF1, EIF3M, ME2, TECR, RAB27A, YWHAQ, ABCD3, APOL2, FERMT2, MAVS, GSPT1, PTBP3, SORD, CMC2, TLN2, SLCO1B1, FARP1, HYOU1, RAB32, CORO1C, NHERF1, ERLIN2, APIP, KYNU, DDX39A, GPD1, AOX1, DHRS3, CSTF1, NDUFA6, PTPN23, PPCS, ABCF1, UBR1, CAPN1, STT3A, RPLP0, AP2A2, CUL3, HACL2, RBP4, ACLY, PRKDC, RPS8, STX8, CBFB, SMG8, CRELD2, GNAI3, AIFM1, PSMD2, TFG, UFC1, GATD1, AKAP8, ALDH1A1, CAPRIN1, ACADVL, CPPED1, PLEC, PAH, HKDC1, RPS28, TMED4, UFL1, YWHAB, EDC4, NAPG, DIP2B, XPNPEP1, CARS1, SAA4, ABCB10, PNPT1, XDH, CHID1, RNF213, ABHD16A, MTTP, VTA1, PURA, SGTB, GRPEL1, PHKA2, TBXAS1, AGMAT, EIF4G1, PRMT1, NUDT12, PPP5C, RPL29, STAT5A, PIPOX, CAVIN2, MGLL, FTL, TPR, TWF1, VDAC3, IFIT2, HNRNPM, HCLS1, EIF3L, CTPS2, KIF21A, EIF5, GGA1, SERPING1, LMNA, XRCC1, APOB, SRP9, UGP2, MPO, HAO1, VPS13A, CCDC22, ZYX, DPH5, WDR33, SDHA, CNDP2, CCDC47, SUCLG1, CWC22, HSD11B1, ELMO1, CCT8, TP53I3, DTYMK, TRAPPC11, DYNLL1, SLC40A1, PSMC1, EMC2, EHD2, H4C1, YME1L1, AP2M1, CKAP4, MTMR12, PON1, TMEM120A, ATP6V0D1, DNAJC11, TGFBI, ECPAS, RILP, CBR1, ABHD2, ACTN4, ROCK1, DARS1, BRCC3, PCBD1, PIK3R1, PSMD4, PRPF8, ATOX1, CTPS1, EIF4A1, NECAP2, BDH2, PIN4, RPS14, TNC, PDCD5, C4BPA, METAP2, RPL5, APCS, HOOK1, FGL2, SNTB1, CP, EXOC7, STBD1, NDUFB6, ANAPC5, HSD17B7, RUSF1, AKR1B10, RPIA, FGB, AKR1B1, IVD, LAP3, LRBA, BCAP31, RARS2, SNRPB2, DDAH2, ROGDI, GNE, HSDL2, EEF1G, SLC25A22, ENO3, RPL19, ADI1, SHTN1, RRBP1, HBA1, RDH11, SEC23IP, STX5, ACSM3, GALE, RRAGA, APMAP, HDLBP, COX6B1, MT-CO3, API5, GNMT, GOLGA5, MIF, SELENOP, ANXA11, AHNAK, INF2, ANXA6, CDK5, GNAI2, ABCA8, FLII, PDE12, RPL28, DNM2, LRRC59, NPEPPS, MYO6, C1QB, LAMB1, NDUFAF4, PELP1, GDAP1, CHMP5, ALDH5A1, UGDH, ERBIN, SEC63, CTNNA2, BLOC1S2, PNPLA6, HNRNPC, TPI1, NIPSNAP1, PRELP, CSK, EDF1, GLO1, MTX3, RMDN2, NIF3L1, TGM2, UGT2B7, IQGAP1, LUC7L, PGRMC1, RAD50, SEPSECS, AKR1C4, OCIAD2, GCN1, ACSS2, ABAT, ATG16L1, NPM1, THYN1, RPL13A, A1CF, VAMP5, RSU1, PRDX6, SRP54, NEK9, ATP5F1A, ADH1B, HBD, CAPNS1, HMGCS1, GLS, ASMTL, SBDS, FCGRT, ATP5PD, AKR1C2, CERS2, IL18, SHMT1, CFB, CDC42BPB, SEPTIN6, PLCB3, NT5C3B, BTF3L4, EHD1, PLCG2, CFL1, YKT6, SPR, KIAA1210, LTA4H, TUBA1B, EPS15L1, GLTP, ACOX2, USP5, PRUNE1, LRRC40, G6PD, LARP1, AP1G1, GOLGA4, VAMP3, DDX39B, SHFL, TMBIM6, COG4, WARS2, ADH1A, INPPL1, RPS3, LPCAT3, IQGAP2, NGDN, ESYT1, ALG8, FABP1, SSB, SAR1A, SYNE2, DPAGT1, SSRP1, FCHO2, DDX1, RANGAP1, OTUB1, MRPS18B, LETMD1, UGT2B17, CHP1, CAPZA2, CLU, BLOC1S6, GSTK1, RPL23, POLR2G, SCP2, TMED9, TFRC, CRYM, MYH10, H2AC6, CYP3A4, ENPP1, COMMD5, ADD1, DHRS1, TPMT, PEX1, ENTPD5, TMED10, RAPH1, GSK3A, SLC9B2, EZR, SEPTIN11, H1-2, CTNNB1, GATM, G6PC1, GOLGA7, GAPDHS, RTN4, RANBP6, MTSS1, NUP93, PPP2R1A, SDHB, LASP1, PSMD11, SLC33A2, SLC25A12, ACY1, SLC25A13, PLA2G4C, ETFA, ALDH1L1, GMFB, COPB1, RPL7A, STAT1, SORBS2, CALR, BNIP2, RPL6, KIFAP3, NDUFA10, GAPDH, AKR1C3, ATP5MJ, VPS13C, ELMOD2, WDR5, CAP1, ATP2C1, NAA15, DCTN2, FBL, CKB, ALDOB, HK1, ACSM1, FKBP4, SRSF4, NUDT9, ABCB7, DPYD, HABP2, SLC27A3, SERPINF2, UGGT1, STIP1, CPSF2, NSUN2, SNF8, DHCR24, EMC8, PABPC1, OAS2, SERPINA10, BCAP29, HAAO, DDOST, CCT4, MACROD1, MTHFD1, RARS1, NCKAP1, NMRAL1, AMACR, PARD6B, GOLGB1, SPTBN1, ATP5PB, LTF, ETFB, SDF2L1, BCO2, BCKDHB, MAP2K6, ARHGAP35, SEC13, ARL6IP1, MACO1, TATDN1, ANXA5, UROC1, UQCRC2, GOT2, STK38L, PLGRKT, RPS18, NAP1L4, SCYL1, RBKS, FAM120B, PLBD1, CAB39, CENPV, OCIAD1, ZC3H7A, UTRN, DAG1, RMND1, MIA3, CNP, P3H1, LONP1, ENY2, ACSL4, HADHA, RPS6, PPP1R21, RABL3, IFIT3, PLG, MRPL1, PPIP5K2, LSM7, DNAJC3, PYCARD, RO60, CYB5R3, GARS1, LRG1, RPS17, RPN1, A2M, ANO10, VPS51, OSBP, NCDN, EMP2, CC2D1B, CAPG, RPL12, PI4KA, PRPF19, OTC, RPL30, PMM2, SNRPF, RANBP2, COPS6, DYNC1H1, GTPBP4, HUWE1, RPS3A, ITPR2, HAGH, COPG1, PTRH1, CNOT10, AHSG, ACOT9, XPO1, SND1, MAPK14, LMCD1, PITRM1, ETFDH, C4B

Column: 12943_2024_2199_MOESM5_ESM.xlsx-Sheet-Unnamed_4
Genes (59): HTATSF1, U2AF2, G3BP1, SRSF10, SSB, PABPN1L, SRSF6, RBM15B, RALYL, EWSR1, NONO, NUCLEOLIN, PSPC1, HNRNPD, ELAVL1, RBM15, SLIRP, HNRNPAB, RBM47, ZNF638, LARP7, SRSF2, RBM25, HNRNPF, HNRNPA3, SRSF9, HNRNPDL, RBM4, SRSF4, PTBP1, EIF3B, RBM12, CSTF2, RBM12B, HNRNPA2B1, SAFB2, TRA2A, TRA2B, RBM39, EIF4B, PABPC1, HNRNPM, PUF60, SAFB, SRSF5, RBMX, SNRNP70, RALY, PABPC4, U2SURP, PABPN1, HNRNPH3, HNRNPA1, HNRNPR, SRSF7, SF3B4, CNOT4, HNRNPC, SFPQ

Column: 12943_2024_2199_MOESM7_ESM.xlsx-NCL-S67A_vs_NCL-WT-GeneID
Genes (883): PIGV, SLC38A1, PSME3, MORF4L2, SNX14, GNB3, HMOX2, CSNK1D, DCAF8, METTL25B, TRIO, MUTYH, LRRCC1, XRRA1, DAG1, CLCN2, CTDSPL2, SREBF1, ENTPD7, CAMLG, BIN3, CLSTN1, SMN1, STX2, KLHL13, ALOX5, TLK1, WNT5A, U2AF1, ENTREP3, MIB2, FAM86B2, VDAC2, SMG7, INTS6, RGS20, R3HCC1L, CMTR2, NCOA6, SLC15A4, PDCD10, IL32, KIFC3, C2CD5, ANO8, IFT25, PGAP2, NBPF12, SRSF11, NOSIP, RAB40C, DZIP1, TSPO, CNTRL, CEP57L1, LZTR1, RAD51B, MMS22L, PPARGC1B, ELP6, G6PC3, SIM2, FBXO9, SMUG1, TFPI, YTHDC1, LIN9, ATG4B, HSD17B14, KMT2C, GOLGA8A, BEX3, CXCR4, ACACA, ZNF45, ZBTB44, KMT2D, CEP44, SHLD1, ZSCAN29, SLC35A3, PMM1, MAP3K3, RNF121, ACOT8, TXLNA, LMBR1L, SHMT2, ABHD18, TTBK2, ZNF658, KIF9, RTN4, MATCAP2, ZNF644, AKT2, POLR2F, CCNL2, NOMO2, MYSM1, SIPA1L1, NR2C1, DOCK6, ST3GAL4, CDK12, OTUD4, ATG12, ZNF229, HNRNPA2B1, ZNF615, DEF8, EIF3CL, MELTF, SLC66A2, AHCTF1, DET1, RNASEH1, AFF1, APOL1, ZBTB25, NOL8, RGS12, HSPBAP1, MANBAL, CCDC106, TOR3A, APH1A, TUBD1, ACACB, GABPB2, BPHL, CC2D1A, COX6B2, AHCYL1, XIAP, ZNF461, HMMR, KIF24, CPEB2, TMEM63B, SNED1, ANAPC11, STAU1, MTMR11, QPRT, FBXW2, MYO1B, DMD, C9orf78, OSBPL10, MIF4GD, SETX, EMC9, ZNF213, MAP4, ACOX1, TMEM91, LPIN1, TRIP12, ADAM15, DEPDC4, PTGR2, PRRT1, NFATC3, TMEM62, R3HDM2, SLC29A2, SAMD4B, MBTD1, HMBS, SMG9, MSTO1, PLEKHA7, MPP3, ALG3, ACOXL, CTNNA1, LLGL2, SEC13, MED22, ZFAND4, CDK10, PXN, ZNG1E, ZNF561, RSPRY1, ARFGAP1, IGFN1, SEC23IP, MTHFR, PHKA2, AURKB, KIAA1958, DPPA2, SYPL1, PGGHG, CCDC18, FAM81A, CEP350, LRRC75B, STAT2, TWIST1, EVPLL, ZCCHC9, CBLL1, KCTD17, TIA1, TRERF1, PEX16, OLR1, MED15, EPB41, SPACA6, MINK1, RINT1, MISP, CAP1, PICK1, IMMP1L, CDCA2, USP16, FHIP2B, GSDME, SEZ6L2, PPIL3, CACNA1D, CPM, IQCE, PPP2R5C, PTGES3L-AARSD1, PAQR5, NAT9, SLC10A3, PLEKHA1, EML3, PPP3CA, ACTR8, ERICH1, RALA, GANC, ZNF75A, CUL9, SNX21, NOD1, GRIPAP1, KIZ, MAP2K6, GPHRB, ETV1, SYNE4, ANKRD26, SNX19, NAB1, ATRIP, TRAPPC2L, ALG8, GFUS, ISCU, RRAGB, UBR2, TCF19, MRPL10, MFAP3L, GIPR, MIPOL1, ASPM, TEX10, DDX59, ARHGEF9, COP1, SULT1A1, STX1A, VPS37A, HEATR5B, ZNF562, CCDC122, TOR2A, ZNF451, ENTPD5, RRP8, ZNF510, LARP1, DLST, COL5A1, GPR161, LRRC23, PCOLCE, MYT1L, RTTN, ZNF25, RPL41, MBD3, DCUN1D4, ENDOV, MAP1LC3A, FLOT1, IQGAP3, EXOC2, CPLANE1, DTNBP1, RPS29, EXO5, ACE2, RAPH1, TXNRD1, SLC26A11, RACGAP1, ZBED11, TCTN1, BCAS4, LCOR, CHMP2A, UBXN2B, TARBP2, SFXN3, RMDN3, SLC2A13, EEF1AKMT3, CEP164, SLC39A9, ZNF133, ATAT1, TBC1D8, GNPDA1, CCDC186, FAM76B, RWDD4, NDUFB4, EVC, BRPF1, CNTLN, RNFT1, AFTPH, EHF, HPS4, LRRC45, DCAF6, ABI1, ATXN7L3, JKAMP, MTSS2, ZNF362, RABL2B, NBPF15, NUDCD3, PCNX2, AAAS, TRIM26, MYH10, KLHDC4, EIF4G1, RAD51C, FAM193B, VWDE, ELP5, ZCWPW1, COL7A1, RUBCN, KCTD20, TMEM218, PITPNB, WASHC2A, RELL2, JADE2, PAX6, MPV17, APEX1, ERAP2, ARID5A, PDP2, MRPS6, NEIL2, DRG2, PNRC1, DMKN, EIF2S2, C1orf122, TANC1, HIPK1, MIOS, NCR3LG1, PTTG1IP, OBSCN, LIMS2, YWHAZ, HMGB3, ZNF544, RIBC1, CBARP, LAMA3, TSHZ1, ACSL4, ZC3H13, OSBPL3, EXOC3L4, C21orf58, NEO1, PALLD, ZNF532, GTPBP1, STYXL1, KIAA0319, TECR, VPS54, NAT1, SLC67A2, PARP6, GALK2, PLEKHG1, SLC52A2, GOPC, BAZ2A, PCF11, ANKS6, CD58, L3MBTL4, GRAMD2B, CALM2, GPR137, TMEM175, TSC22D4, SFMBT2, FOXRED2, SULT1A4, LTBP4, FBXL18, CHAF1A, LMO7, SLC2A11, UBR4, RGL3, ZZEF1, GAREM1, NDUFV1, MRPL42, PARP14, ADCK5, TMEM267, RBPJ, ANKRA2, B3GLCT, ATAD3B, MBLAC1, PDCD2, DENND3, DGKQ, STK11IP, ENAH, CREM, PTPRF, ABCD4, IL7, FOXN2, FANCL, ELP3, PRKD2, ZNF101, SLC35B4, CAPRIN2, MICALL1, CCDC191, CERCAM, DBF4B, LIN54, ATG10, TMED7-TICAM2, PTER, ARSJ, ZFAND5, DENND10, TNFRSF25, TCF3, KIF18A, KDM1B, RANBP1, SETD4, FKBP15, SORBS2, HDAC6, INVS, PKN3, ADCK2, ZGPAT, TMEM263, CEPT1, RUMY2, EPS8L2, DYNC2I2, NVL, ABL2, CARNMT1, SLC39A14, DXO, SEPTIN10, ABCB9, ZMYND8, DDR1, RILPL1, PICALM, AIG1, IFT172, LRIG2, NPHP4, KIAA0825, SPOP, KAZALD1, TCP11L2, SMN2, ZNF530, TMEM139, PGS1, ARMCX5-GPRASP2, COL4A4, VWA5A, SS18, ZFP69, EPM2A, GORASP1, ARHGAP27, DENND4B, INTS14, ZFP90, TRMT6, WWC1, ZFX, RELCH, CDADC1, RAP1GAP2, ENOX2, ANKRD36, JARID2, TSPAN15, ZNF282, MFF, CNNM3, ELOC, DBI, CYRIB, TENT2, GAREM2, NUMA1, NR2C2AP, LRIF1, MRI1, LINS1, ENKD1, ZNF254, UBL7, VAMP7, ADSS2, HMSD, HSF2BP, BBS5, MPDU1, HYAL1, ZNF638, SP140L, ZDHHC13, AREL1, ZKSCAN3, UBE2V1, ZNF559, SMIM19, GLB1, FNBP1, KRIT1, NPIPB6, TCAF1, RASEF, FRMD6, COMTD1, WDR25, HDAC9, METTL8, SYNJ1, NEDD1, MITD1, RFX7, MYLIP, RPL11, KLHL5, HILPDA, SMC2, CARD19, ZUP1, BOLA2, PUS7L, EXD3, KRAS, ZSCAN32, MTRF1, PPP6R3, LOC102723564, TWF1, TSEN15, OIP5, ZNF674, SCML1, ZER1, NDUFB9, TMTC4, STAP2, COPS7A, DCUN1D2, SLC35F5, TBL1X, RPL10, DESI2, NT5C2, MBNL1, ANKRD17, ARID5B, SDCCAG8, DPF1, LRRFIP2, MAVS, NLRP1, PAK4, ZNF619, IFI27L1, RBMS2, FAM3A, PTP4A2, TXNL4A, ADAT2, NIPA2, SF3B1, KIF16B, CCDC32, PLEC, ATG13, POFUT2, LIMK2, MGA, LRP8, MRPL48, EIF2S3, AKAP9, STARD3, SMYD4, OSBPL1A, CERS1, TMPRSS4, CTNND1, KATNAL2, PAK6, SPEG, POM121C, ZNF114, WWP2, SMU1, INF2, LRRC27, NOX5, DPP8, RPRD1B, SNX5, SHLD2, HDHD5, MICAL2, SH2D6, SAC3D1, PTP4A1, IRF7, SLC38A6, MLST8, FASTKD4, KRABD5, NADK, CCNP, GPR137B, ROBO2, CHST3, ADARB1, ATP8A2, PUS7, INTS2, ZNF337, ZNF75D, SP100, MET, ZNF449, ARHGEF3, GBA2, HEXA, TCOF1, SPON2, ZNF268, TPM1, PPP1R7, LAMA5, THAP3, TUBB6, ZNF266, ZNF34, MINDY3, SLC6A6, ZNF146, HINT1, THBS3, ZNF567, REV1, ZYG11A, FAM227A, HDAC8, UNK, RBM19, ARFRP1, CAPN15, CACNB3, AMPD3, ALDH4A1, GTF2H1, RIN1, KIAA0753, POLH, ANKRD11, LCN15, PGAP3, D2HGDH, CHD2, HDHD2, BAX, ADA, METTL21A, RAC1, UNKL, RNMT, GART, TTC33, ENGASE, DCTN3, EEF2KMT, CDKL3, ZFP30, TTYH3, ELMOD3, ASAH1, MBNL3, WSB1, ANXA7, RASIP1, PSME3IP1, CHD3, C1orf50, PRMT7, ST3GAL3, TRIM54, DNAJC10, MON1A, RHOG, PRKAA2, MYO15B, SET, ANKRD42, ASAH2B, POLG, ANXA2, ANKRD18A, ATXN2L, IFT80, RTKN, AP1B1, GGT1, METTL2A, GPNMB, MARCHF7, PPP1R26, EFCAB14, ZNF280D, RAVER1, TBC1D5, CENPL, ZSCAN20, ACSF2, DNAH14, TRMT9B, FNBP4, SLC4A11, AVL9, TSGA10, UGGT2, NFATC1, DRC9, WFDC1, DTX2, PRDM8, FUCA2, NR4A1, JAK2, TXN2, SNX17, PLCB4, SH3BP5L, TUFT1, EDC3, GRB10, CCDC120, WDR90, MARF1, BICRA, ABCC2, MRPS22, MAPK15, SANBR, PAQR4, HSP90AB1, MEAK7, SAT1, ABCC5, TMCO4, ZBTB7B, SLC22A15, SETMAR, MCM8, ZNF232, ANGEL1, HROB, CRELD1, ENTR1, MPHOSPH9, SAMD9L, ZNF248, IL1RAP, BRD7, TEAD4, SLC9A8, NOL4L, CENPK, ST7L, MAPKAP1, RDH13, DGUOK, FRS2, SLC48A1, RANGRF, PC, MLF1, CLEC16A, PAK1, CAPS2, TYSND1, LZTFL1, IQSEC2, GCFC2, CARF, ZNF519, PLA2G12A, MBD1, TP53I11, HIPK3, ARB2A, UBE2Q2, SLC25A39, TOP6BL, HSD3B7, METTL23, RNF44, AGAP4, ACADVL, PLSCR3, GEMIN7, EIF3H, AGPAT4, PHF2, STAG2, SLC35H1, TTC12, PCDH7, ADAMTS6, ORMDL3, DNAH5, ASH1L, MSANTD4, AMIGO1, STAC, CDC45, ADGRG2, ELK3, SNX16, MADD, PPIH, MAPK3
